Paper: PMC13792421
Source: Rummagene, which extracts columns of genes from supplementary tables. Genes are given as human symbols even where the study used another organism, and not in the table's order.

Column: v1.xml-Table_1-Gene_Symbol
Genes (45): ADCY10, AGXT, ALDOB, ALPL, APRT, ATP6V0A4, ATP6V1B1, ATP7B, BSND, CA2, CASR, CLCN5, CLCNKB, CLDN16, CLDN19, CYP24A1, FAM20A, G6PC1, GNA11, GPHN, GRHPR, HOGA1, HPRT1, KCNJ1, KCNJ10, LRP2, MOCOS, MOCS1, MOCS2, NHERF1, OCRL, OXGR1, PEX1, PEX5, PEX6, PRPS1, SLC22A12, SLC2A2, SLC2A9, SLC34A1, SLC34A3, SLC4A1, SLC5A1, VDR, XDH

Column: v1.xml-Table_2-Gene_Symbol
Genes (13): AGXT, BSND, CASR, CLCN5, CLCNKB, CLDN16, CLDN19, HPRT1, KCNJ1, MAGED2, OCRL, SLC12A1, SLC34A3

Column: v1.xml-Table_3-Gene
Genes (36): BAP1, BLM, BUB1B, CDC73, CDKN1C, CHEK2, DICER1, DIS3L2, EPCAM, FH, FLCN, GPC3, HNF1A, MET, MITF, MLH1, MSH2, MSH6, PMS2, POU6F2, PTEN, REST, RNF139, SDHA, SDHB, SDHC, SDHD, SMARCA4, SMARCB1, TP53, TRIM28, TRIP13, TSC1, TSC2, VHL, WT1

Column: v1.xml-Table_4-Gene
Genes (23): BAP1, CHEK2, EPCAM, FH, FLCN, MET, MITF, MLH1, MSH2, MSH6, PMS2, PTEN, SDHA, SDHB, SDHC, SMARCA4, SMARCB1, TP53, TRIP13, TSC1, TSC2, VHL, WT1
